Paper: PMC12102898
Source: Rummagene, which extracts columns of genes from supplementary tables. Genes are given as human symbols even where the study used another organism, and not in the table's order.

Column: 12967_2025_Article_6592.nxml-Table_1-E3_ligases
Genes (13): FBXW7 ITCH LZTR1 MDM2 NEDD4 PRC1 SPOP TRAF2 TRAF6 TRIM29 TRIM71 UHRF2 ZNRF3

Column: 12967_2025_Article_6592.nxml-Table_2-E3_ligases
Genes (5): MARCHF3 PRPF19 SPOP TRIM21 TRIM32

Column: 12967_2025_Article_6592.nxml-Table_2-Substrates
Genes (5): CD274 CNOT4 DDX5 PARP1 STING1
